Source: Rummagene, which extracts columns of genes from supplementary tables. Genes are given as human symbols even where the study used another organism, and not in the table's order.

Genes (11): GSN, KNG1, SERPING1, ORM2, TF, CD44, ORM1, SERPINF2, PLEC, FGA, F11
Column: ijbsv12p0246.nxml--Gene_Annoation
Caption: We predicted target genes of 43 differentially expressed miRNAs, combined with proteomic results of iTRAQ-**2**  The bioinformatics analysis of 11 differentially expressed proteins and 14 differentially expressed miRNAsCD44F11FGAGSNKNG1ORM1ORM2PLECSERPINF2SERPING1TF

Paper: PMC4737680
